Paper: PMC6337238
Gene lists read by software from the paper's tables and supplementary files (Rummagene). Names were converted to human gene symbols, whatever the organism studied; row order is not kept.

Column: ijms-20-00189.nxml--Protein
Caption: monocyte chemotactic protein 1 (MCP-1) and tumor necrosis factor receptor superfamily member 9 (TNFRSF9) (**Table 4**)  Correlations of gastrointestinal symptoms and protein levels in endometriosisOSMMCP1TNFRSF9CCL 11MMP10EN-RAGEIL 5
Genes (5): CCL2 MMP10 OSM S100A12 TNFRSF9
